Source: Rummagene, which extracts columns of genes from supplementary tables. Genes are given as human symbols even where the study used another organism, and not in the table's order.

Genes (875): ABHD5 ABI3BP ABLIM3 ACSL6 ACTA2 ACVR1C ADAM9 ADAMTS12 ADAMTS20 ADAMTS6 ADAMTS9 ADAMTSL1 ADCY8 ADGRG7 ADSS2 AFAP1L1 AFF1 AK5 AKAP7 AKT3 ALCAM ALG14 ALS2 AMACR AMOTL1 AMPD3 ANGPT1 ANK2 ANKRD28 ANKS6 ANO10 ANO4 ANTXR2 ANXA13 ANXA3 ANXA5 AP3S1 APBA1 APBB1 APCDD1L APLF APPL2 ARGLU1 ARHGAP10 ARHGAP12 ARHGAP18 ARHGAP22 ARHGAP24 ARHGAP26 ARHGAP31 ARID5B ARL15 ARNT2 ARRDC4 ARSJ ASAP1 ASB5 ATG3 ATG7 ATOX1 ATP10D ATP13A3 ATP2B1 ATP2B4 ATP6V1G3 ATP8B1 ATXN1 ATXN7 AUH AURKA BAALC BABAM2 BASP1 BAZ2B BBS10 BBS7 BCAR3 BCAT1 BCKDHA BEND6 BFSP1 BIN3 BMAL2 BMP2K BMPER BNC2 BPGM BPI BPNT2 BTD C1D C1QTNF3 C1QTNF7 C5 C9 CADM3 CADPS CALD1 CAMK2D CAPS2 CAPZA1 CAST CATSPERT CAVIN2 CBLB CC2D2A CCBE1 CCDC112 CCDC15 CCDC50 CCDC80 CCDC82 CCDC91 CCN6 CCNH CCNL1 CD200 CD274 CD59 CDC42EP3 CDC50A CDCP1 CDH13 CDH17 CDH20 CDH6 CDK14 CDK15 CDK17 CELF2 CEMIP CENPF CENPK CEP152 CEP290 CHD1 CHD6 CHIC2 CHN1 CHSY1 CIBAR1 CLDN11 CLEC3B CLIC4 CLXN CNIH3 CNN3 CNRIP1 COG5 COG6 COL12A1 COL15A1 COL21A1 COL24A1 COL4A1 COL8A1 COLEC12 COMMD10 COMMD8 COPB1 CORO1C CORO2B CRADD CRIM1 CSF2 CSMD2 CSNK1A1 CSRP2 CTHRC1 CTTNBP2NL CUBN CUEDC1 CWC27 CYRIB DAAM1 DAB2 DAB2IP DCAF13 DCBLD1 DCBLD2 DCHS1 DCLK2 DCP2 DDAH1 DDR2 DDX10 DENND1B DENND3 DEPDC1 DGKI DIO2 DKK2 DKK3 DLC1 DNAAF10 DNAH5 DNAH7 DNAI4 DNAI7 DNAJC13 DNHD1 DNM3 DPF3 DPH5 DPP4 DPYD DPYSL3 DSE DST DSTN DUSP10 DYNC2H1 E2F7 EDIL3 EEA1 EFNB2 EGFLAM EGFR EIF4E ELK3 ELP4 ENOX1 ENPP1 ENTREP1 EPB41L2 EPS8 EPYC ERBIN ERG ESM1 ETS1 ETV1 EXOSC7 EXT1 EXTL2 F2R FAM171A1 FAM3C FAM91A1 FAP FAR2 FAS FAT2 FBN1 FBN2 FBXL13 FBXO3 FBXO32 FBXW11 FCHO2 FDFT1 FEM1C FER FEZ2 FGF1 FGGY FHL2 FILIP1 FILIP1L FIP1L1 FKBP1A FLRT2 FLT1 FMN1 FOXP1 FRAS1 FRMD4A FRMD5 FRMD6 FSIP1 FURIN FUT8 FYN FZD6 G3BP1 GABBR2 GABRB1 GADL1 GALNT12 GALNT4 GALNT5 GARRE1 GAS6 GDAP2 GDNF GIPC2 GLDC GLI3 GLIPR1L1 GLIPR1L2 GLRA1 GLRB GLS GMPR GNAI1 GNG12 GNG2 GOLGA4 GOLM2 GOPC GPR156 GRAMD1C GRAMD2B GRIA1 GRIA2 GRIP1 GRM5 GSN GTF3C1 HACL1 HBE1 HBG2 HDAC2 HDAC9 HECW2 HELB HEPACAM HGF HHIP HIF1A HIPK1 HIPK3 HMCN1 HMGA2 HMGB1 HPS1 HPSE2 HRH1 HSD17B7 HTR4 HTR7 HYCC1 IFI16 IFIH1 IFIT1 IFIT3 IFIT5 IFT57 IFT80 IGFBP7 IKBKB IL1R1 IL1R2 IL26 IL34 IL36R IL4R ILK IMPG2 INHBA INSYN2B IQCJ IQGAP2 IRAG1 IRAK3 ITGA1 ITGA11 ITGA2 ITGA6 ITGA8 ITGB1 ITGB6 ITPR2 IVNS1ABP JAKMIP2 KCNAB1 KCNH7 KCNIP4 KCNJ1 KCNJ15 KCNJ5 KCNJ6 KCNK2 KCNMA1 KCNQ5 KCTD16 KDM4D KIAA0586 KIF15 KIF20B KIRREL1 KIT KITLG KLF12 KLF7 KPNA4 KRR1 L2HGDH L3MBTL3 LAMA2 LAMA4 LAMB4 LAMC1 LARS2 LDB2 LDLRAD3 LEKR1 LEMD3 LHFPL3 LHFPL6 LHX9 LIPA LMNTD1 LNP1 LNPEP LNX1 LOX LOXL4 LPAR1 LPCAT2 LPIN3 LRIG3 LRRC2 LRRC49 LRRC7 LRRC8D LRRK1 LTBP1 LTBP2 LVRN MAGI1 MAGI2 MALL MAMDC2 MAML2 MAP1B MAP4K4 MAP4K5 MAPK10 MARCKS MASP1 MBNL1 MCC MCFD2 MCHR2 MCTP2 MDFIC ME3 MECOM MED30 MEF2C MEIS2 MESD MET METAP1 METTL14 MGAT5 MICAL2 MIER1 MIGA1 MINDY3 MMAA MMP2 MNAT1 MOCS2 MOXD1 MPP4 MRPL19 MRPS27 MRPS35 MRRF MSRB3 MTAP MTIF2 MTMR2 MTUS2 MUSK MYLK MYO10 MYOZ2 MYSM1 NALCN NAV2 NAV3 NBN NDFIP2 NDST3 NDUFS4 NECTIN3 NEDD1 NEK1 NEK10 NEK7 NEXN NGF NID2 NIN NIT2 NLN NMNAT2 NMT2 NOTCH2 NOX4 NPAS2 NPAS3 NPHP1 NR5A2 NRG1 NRP1 NRP2 NRXN3 NSFL1C NSMCE1 NT5C1B NT5DC1 NTM NUAK1 NUS1 ODF2L OMA1 OPCML OR52D1 OSBPL3 OSBPL8 OSGIN2 OSMR OSTF1 OSTN OXNAD1 OXR1 P4HA2 PALLD PALM2AKAP2 PAM PAMR1 PAN3 PANK1 PAQR3 PARD3B PARVA PAX6 PCNX1 PDCD1LG2 PDE1C PDE4B PDE4DIP PDE5A PDGFC PDGFD PDGFRA PDK1 PDP1 PFN2 PGGT1B PGS1 PHC2 PHF20L1 PHKB PHLDB2 PIGK PIGN PIWIL4 PLA2R1 PLAT PLCG1 PLCL2 PLCXD2 PLEKHA2 PLXNA2 PNO1 POC1B POLB POLR2B POMP POU6F2 PPFIBP1 PPM1H PPP1R1C PPP3R1 PPP4R1 PPWD1 PRDM8 PRICKLE2 PRKCH PRKG1 PRMT9 PRR16 PRR5L PRRX1 PRSS12 PRTFDC1 PSMA1 PSTPIP2 PTAR1 PTCD2 PTER PTGFR PTGS1 PTHLH PTPN13 PTPN14 PTPRK PTPRO PTPRQ PTPRZ1 PXDN PXYLP1 PYROXD2 QRFPR QTMAN RAB22A RAB31 RAD21L1 RAI14 RALA RALGPS2 RAP1A RAP1GDS1 RAPGEF2 RAPGEF4 RASA1 RASA2 RASA3 RASAL2 RASGRP3 RASSF8 RBM26 RBMS1 RBMS3 RCN1 REEP3 RFTN1 RFX8 RGL1 RGMB RGS20 RGS5 RGS6 RGS7BP RIC1 RICTOR RIMS1 RIPK2 RND3 RNF152 RNF180 RNLS ROBO3 ROBO4 RORA ROS1 RPE65 RPL37A RPL39L RPP30 RPRD1B RRAS2 RRP15 RSU1 RTKN2 RTN4 RUNX1 SAMD12 SASH1 SATB2 SAXO6 SCD5 SCFD2 SCG5 SCHIP1 SDCBP2 SDCCAG8 SEC16B SEC24D SEMA3A SEMA3D SEMA5A SEMA6D SERPINB7 SFRP1 SGIP1 SGTB SH3RF3 SH3TC2 SHROOM3 SIM1 SIPA1L1 SIRPA SIRPD SLC10A6 SLC12A1 SLC12A6 SLC14A1 SLC14A2 SLC16A12 SLC16A7 SLC1A2 SLC22A4 SLC25A32 SLC2A2 SLC30A7 SLC35A5 SLC36A1 SLC38A6 SLC39A12 SLC44A3 SLC45A2 SLC46A3 SLC4A7 SLC4A8 SLC7A1 SLC7A11 SLC7A14 SLC8A1 SLC9A9 SLIT2 SMAD1 SMARCAL1 SMC4 SMC5 SMURF2 SNCAIP SNPH SNRK SNTB1 SNX13 SNX14 SNX18 SNX19 SNX9 SOCS5 SOS2 SP100 SP140L SPARC SPRED1 SRFBP1 SRGAP1 SSPN SSR3 SSX2IP ST3GAL6 ST6GALNAC5 ST7 ST7L ST8SIA6 STAM STAMBPL1 STAT4 STK32A STK38L STRN STX16 STX7 SUPT3H SVEP1 SYCP1 SYN3 SYNJ2 SYNPO SYNPO2 SYT14 TACC1 TARS1 TBC1D23 TCF4 TEAD1 TEK TFB1M TFG TG TGFB2 TGFBR1 TGFBR2 TGFBR3 TGM2 TGM4 THBS1 THBS2 TIAM2 TICAM2 TINAG TIPARP TJP2 TMBIM4 TMCO5A TMED7 TMED7-TICAM2 TMEFF2 TMEM184C TMEM200A TMEM44 TMEM45A TMEM67 TMPRSS7 TMTC3 TMX1 TNC TNFSF18 TNIK TOMM70 TOP1 TOX TPO TPP1 TRAF3IP2 TRDMT1 TRIB2 TRIM23 TRIM3 TRIM34 TRIM44 TRIM5 TRIM6 TRIM6-TRIM34 TRPC3 TRPC4 TRPM3 TSEN15 TSGA13 TSHZ1 TSHZ3 TSLIG3B TSPAN2 TSPAN5 TSPAN9 TTC27 TTC7A TTLL11 TUBE1 TXNDC8 TXNL1 TXNRD1 TYR UACA UAP1 UBE2E3 UBTD2 UGP2 UHRF2 USP33 USP47 USP53 USPL1 VAPB VEGFC VEPH1 VGLL4 VIT VOPP1 VPS54 WASHC4 WDR17 WDR70 WLS WNT2B XDH XIRP2 XRCC5 YIPF5 ZBTB20 ZBTB38 ZC3H11A ZDHHC17 ZDHHC3 ZEB1 ZEB2 ZFHX4 ZFPM2 ZHX3 ZNF215 ZNF280D ZNF365 ZNF366 ZNF407 ZNF438 ZNF451 ZNF474 ZNF521 ZNF827 ZNHIT6 ZPLD1 ZSCAN20 ZSWIM6 ZZZ3
Column: 41467_2019_12159_MOESM5_ESM.xlsx-Sheet1-Supplementary_Data_2
Caption: that are replicated earlier or later in cancer compared with normal cells (Supplementary Data **2**)  Supplementary Data 2

Genes (1733): AACS AADAT AASDH AATF ABAT ABCB1 ABCB10 ABCC1 ABCC11 ABCC5 ABCC6 ABCC8 ABCG5 ABCG8 ABTB3 ACACB ACAP2 ACAT1 ACMSD ACOT12 ACOT13 ACSBG1 ACSF3 ACSL1 ACSM4 ACTL8 ACTN2 ACTN4 ACTR3B ACTR3C ACTR5 ACTR8 ADAM22 ADAMTS7 ADAMTSL2 ADAMTSL3 ADAR ADARB2 ADAT1 ADCK1 ADCY9 ADD2 ADGRA1 ADGRB1 ADGRD1 ADGRE1 ADGRE2 ADGRE3 ADGRF3 ADGRV1 ADIPOR1 ADK ADPGK ADRA1A ADSL AFDN AFG1L AGAP1 AGBL1 AGK AGPS AGT AGTPBP1 AHCYL2 AIF1L AKAP1 AKAP10 AKAP13 AKAP8L AKT2 ALDH3A1 ALDH5A1 ALG1 ALG11 ALKBH2 ALMS1 ALOX12 AMN1 AMZ2 ANG ANGEL2 ANGPT4 ANGPTL2 ANKFY1 ANKMY1 ANKRD27 ANKRD31 ANKRD34B ANKRD34C ANKRD36 ANKRD42 ANKRD46 ANKRD6 ANKS1A ANKS1B AP1G1 AP2B1 AP3B2 APBB2 APPL1 AQP4 ARFGAP1 ARFGEF1 ARHGAP19 ARHGAP8 ARHGEF10L ARHGEF18 ARHGEF3 ARHGEF33 ARHGEF4 ARHGEF7 ARID1B ARIH1 ARK2C ARL6IP1 ARRB1 ARSG ART3 ARV1 AS3MT ASAH1 ASB1 ASB14 ASB4 ASGR2 ASH1L ASNS ASPA ASPDH ASPG ATE1 ATF3 ATF7 ATF7IP2 ATG10 ATL2 ATM ATP11A ATP13A4 ATP6V0A2 ATP6V0A4 ATP6V1B1 ATP6V1C2 ATP7B ATP8A1 ATP8A2 ATP9B ATPAF1 ATR ATXN7L1 B3GALT5 B4GALT5 BANP BBS4 BBS5 BCAS3 BCHE BCL9 BCR BDP1 BEGAIN BEND3 BEND4 BEND7 BFAR BICDL1 BICRA BLNK BLTP3B BLVRA BMS1 BNIP3 BOLA1 BOLL BORCS5 BPTF BRAF BRD1 BRD3 BRD8 BRD9 BRMS1L BRSK2 BRWD1 BSPH1 BTBD7 BTNL2 BTNL3 BTNL9 BTRC C1GALT1 C3 CA10 CACNA1A CACNA1B CACNA1D CACNA1H CACNA1S CACNA2D3 CACNG4 CACNG5 CADM2 CADPS2 CALB2 CALN1 CAMK1D CAMSAP1 CAMTA1 CAPN10 CAPN9 CASP7 CASZ1 CATSPER3 CATSPERB CBFA2T2 CBLN2 CBX2 CC2D2B CCAR1 CCDC110 CCDC125 CCDC13 CCDC3 CCDC30 CCDC40 CCDC47 CCDC6 CCDC60 CCDC63 CCDC66 CCDC73 CCDC88C CCND3 CCNJ CCT4 CD163L1 CD164 CD209 CD22 CD58 CD81 CDC123 CDC23 CDC25C CDC26 CDC40 CDC45 CDC5L CDCA8 CDH1 CDH10 CDH22 CDH23 CDH3 CDH4 CDH7 CDK12 CDK5RAP1 CDK5RAP2 CDK7 CDKAL1 CDON CEBPG CECR2 CELSR1 CENPU CEP135 CEP192 CEP43 CEP70 CEP72 CETN3 CFAP100 CFAP221 CFAP263 CFAP52 CFAP53 CFAP65 CFAP97 CGN CHD1L CHD2 CHD7 CHD8 CHD9 CHDH CHL1 CHRNA3 CHRNA5 CHRNB2 CHRNB4 CHST1 CHST13 CHST4 CHST8 CHST9 CHUK CIB4 CILP CIT CLN3 CLPB CLPTM1L CLSTN2 CLTCL1 CLYBL CMYA5 CNGB1 CNNM2 CNNM4 CNOT1 CNOT10 CNOT4 CNOT6 CNPY1 CNTN4 CNTN6 CNTNAP2 COBL COG2 COL11A2 COL19A1 COL20A1 COL23A1 COL28A1 COL6A6 COMMD1 COX16 COX7A2L CPAMD8 CPAP CPEB1 CPEB4 CPLX2 CPS1 CPT1A CRACD CRAMP1 CRB2 CREBBP CRHR1 CRX CRY1 CRY2 CRYBB2 CSGALNACT2 CSMD1 CSNK2A2 CSPP1 CTBP2 CTCFL CTNNA1 CTNNA2 CTNNA3 CTNNAL1 CTNNBL1 CTSH CTTN CUL1 CUL4A CUL5 CUX1 CUX2 CWF19L1 CYB5D2 CYP2C18 CYP2C19 CYP2E1 CYP3A4 CYP3A43 CYP3A7 CYP4B1 CYP4F12 CYP4F22 CYP4F3 CYP4V2 CYP4X1 DACT2 DBF4 DBH DBI DCAF1 DCDC2 DCHS2 DDX11 DDX25 DDX31 DDX42 DENND11 DENND1A DENND4A DENND5B DEPDC1B DFFB DGCR2 DGKD DHFR DHODH DHRS7B DHTKD1 DHX32 DHX35 DHX38 DICER1 DIP2B DIS3L2 DISC1 DISP3 DLEU7 DLG1 DLG2 DLGAP3 DLGAP4 DMKN DMP1 DMXL1 DMXL2 DNAH10 DNAH12 DNAH14 DNAH17 DNAH2 DNAI2 DNAJA2 DNAJA4 DNAJC1 DNMT3A DNTT DOCK1 DOCK3 DOCK7 DPP10 DPP6 DPY19L3 DPY19L4 DPYSL4 DPYSL5 DRC11 DRC8 DSCAML1 DSPP DTD1 DTL DTNB DTWD2 DUOX1 DUOX2 DUOXA1 DUSP8 DYNC1I1 DYNC2I1 DYNC2LI1 DYRK1B EDARADD EEIG2 EEPD1 EFCAB3 EFCAB5 EFCAB6 EFHD1 EFR3B EGLN1 EHHADH EHMT1 EIF2B5 EIF3K EIF4E2 EIF4G3 ELFN1 ELMO2 ELOVL2 ELOVL6 ELOVL7 ELP1 ELP3 ELSPBP1 EML4 ENPP6 ENPP7 ENTHD1 EPB41 EPB41L1 EPB41L4B EPDR1 EPHA10 EPHA6 EPHA7 EPRS1 ERBB4 ERC2 ERCC4 ERCC8 ERI3 ERN1 ESF1 ESRP1 ESRRB ESYT2 ETFB EVL EXTL3 EYS EZH2 F11 FA2H FAF1 FAHD2B FAM117B FAM120A FAM120AOS FAM13B FAM149A FAM151B FAM161A FAM170A FAM174B FAM178B FAM47E FAM53B FAM89A FANCC FANCM FASTKD1 FBL FBLN2 FBN3 FBP1 FBP2 FBRSL1 FBXL20 FBXO11 FBXO21 FBXW4 FBXW8 FCGBP FGD5 FGFR2 FHAD1 FKBP15 FKBP6 FKTN FLT4 FLVCR1 FLVCR2 FMO5 FNDC1 FOXJ3 FOXK1 FOXN1 FOXN4 FOXP4 FRMD1 FRMD3 FRMPD1 FSD2 FSTL4 FTO FTSJ3 FUBP3 FUT9 FXYD6 FZD3 GABRB2 GABRG3 GABRR1 GALNT11 GALNT13 GALNT2 GALNT9 GALNTL5 GALNTL6 GAPDHS GARIN5A GATM GCNT2 GDE1 GDPD1 GFPT2 GFRA2 GHR GIGYF2 GINS3 GJB7 GKAP1 GLCCI1 GLP2R GLYR1 GNAL GNAZ GNL2 GNPAT GOLGA5 GOLGB1 GOLM1 GOLPH3 GOT2 GPATCH1 GPC5 GPD1L GPHN GPLD1 GPR160 GPR35 GPRC5C GPT2 GREB1 GRID1 GRID2 GRIK3 GRIK4 GRK3 GRK4 GRM3 GRXCR1 GSG1L GSTZ1 GTF2H3 GTF3C4 GTSE1 H2AC6 H2BC18 H2BC5 HABP2 HAUS8 HCN4 HDHD2 HDLBP HEATR1 HELLS HELZ HERC2 HFE HIF1AN HIPK2 HIRA HLA-DRA HLCS HMBOX1 HMX1 HNF1A HNRNPA2B1 HNRNPC HOMER1 HPR HRK HS6ST3 HSD17B11 HSD17B3 HSD17B4 HSDL1 HSF2BP HSF5 HSPA4 HTR3E HTT HUNK HYDIN HYLS1 ICA1 ICA1L IDH1 IER3IP1 IFT56 IGDCC3 IGDCC4 IGF1R IGF2 IGFL4 IGLON5 IGSF21 IGSF3 IGSF5 IL17RB IL17RD INCENP INPP5A INSR INTS7 INTS9 IPO11 IQSEC3 IREB2 ISCA1 ISX ITFG1 ITGA9 ITIH5 ITPK1 ITPR1 ITSN2 JAKMIP1 JAKMIP3 JDP2 JPH3 KANK4 KARS1 KATNAL2 KCNA2 KCNAB2 KCNB1 KCNC1 KCNC3 KCNG3 KCNH1 KCNJ12 KCNK9 KCNN3 KCNQ1 KCNQ2 KCNT1 KCTD1 KCTD10 KDM3A KDM4C KDM5A KDM7A KHDRBS2 KIAA0319 KIAA0319L KIAA1549 KIAA1671 KIDINS220 KIF16B KIF19 KIF1A KIF20A KIF21A KIF25 KIF26A KIF27 KLHL1 KLHL12 KLHL23 KLHL24 KLHL25 KLKB1 KLRG2 KMT5B KNDC1 KRABD3 KREMEN1 KRT76 KRTAP10-5 KSR2 LAMC3 LANCL1 LARP1 LCA5L LCOR LEUTX LGALS14 LGALS8 LGR6 LHPP LIG1 LIN52 LIN9 LIPH LMBR1 LMF1 LMLN LMX1B LONP2 LOXHD1 LPCAT1 LPGAT1 LPO LRBA LRP1B LRP2 LRP2BP LRP3 LRP5 LRP6 LRPPRC LRRC27 LRRC4B LRRC4C LRRN2 LRRTM4 LSR LUC7L2 LY6E LYSMD3 LYZL1 MACF1 MAD1L1 MAD2L2 MAEA MAG MAK MAN1C1 MAN2B2 MANF MAP2K5 MAP3K10 MAP3K13 MAP6D1 MAPK14 MAPK4 MAPK8IP3 MAPK9 MAPT MARF1 MARVELD2 MARVELD3 MAST2 MBD1 MBD3L1 MBD5 MBLAC2 MBTD1 MBTPS1 MCCC1 MCCC2 MCEE MCF2L MCM10 MED1 MED13 MED27 MEGF11 MELK MEMO1 MEP1B METTL3 METTL5 MFAP3L MFSD11 MGAT5B MGMT MICAL1 MIOS MKNK1 MLLT1 MLLT10 MMD2 MMP15 MORC2 MORF4L1 MPHOSPH10 MPPED1 MPV17L MRPL23 MRPS33 MRS2 MRTFA MRTFB MSH3 MSH6 MSI2 MTA3 MTF1 MTMR11 MTMR12 MTMR4 MTOR MTR MTREX MUC16 MUC20 MUC4 MUC5B MYBPC2 MYH10 MYH14 MYLK3 MYO18B MYO1H MYO5B MYT1 N4BP2 NAA35 NADSYN1 NAT1 NBPF1 NCALD NCAPG2 NCOA1 NCOA2 NCOR1 NCR2 NDE1 NDRG2 NDRG4 NDST4 NDUFA10 NEBL NECAB2 NEDD9 NEK4 NEK5 NEO1 NETO2 NF1 NFASC NFE2L3 NFIA NFKBID NFYC NGEF NHEJ1 NHERF1 NIPBL NKAIN3 NKAIN4 NKD2 NLRP11 NLRP13 NLRP2 NLRP4 NLRP5 NLRP7 NLRP8 NLRP9 NME5 NME7 NOS1 NPAT NPC1L1 NPHP4 NPHS1 NPHS2 NR1H2 NR2C2 NR2E1 NRAP NRG2 NRG4 NRSN1 NRXN1 NRXN2 NSD1 NSL1 NSUN7 NT5C2 NTN1 NTNG1 NUDCD3 NUDT19 NUDT9 NUP133 NUP214 NUP50 NWD1 NWD2 NXPH1 OBSCN OCA2 OIT3 OPA1 OPALIN OPTN OR8S1 OS9 OSBP2 OSBPL10 OSBPL1A OSTM1 OTOF OTUD7B P2RX7 PAFAH1B1 PAIP2B PAK2 PAK4 PANK3 PAPOLA PARD3 PARL PARN PARP1 PARP16 PATJ PAX2 PAX7 PAXIP1 PCBD2 PCCA PCDH15 PCDHA1 PCDHA10 PCDHA11 PCDHA12 PCDHA13 PCDHA2 PCDHA3 PCDHA4 PCDHA5 PCDHA6 PCDHA7 PCDHA8 PCDHA9 PCDHAC1 PCDHAC2 PCDHB2 PCDHB4 PCDHB5 PCM1 PCMTD2 PCOLCE2 PCYT1A PDCD4 PDCD5 PDE10A PDE11A PDE2A PDE4D PDE7A PDE8A PDE9A PDIA6 PDK4 PDLIM3 PDS5A PDSS2 PDXDC1 PDZD2 PEPD PER3 PEX14 PEX5L PGBD5 PHACTR3 PHC3 PHF14 PHF2 PHF21A PHF21B PHLPP1 PHLPP2 PHYH PI4KA PIAS2 PIGG PIK3CB PIK3R3 PIKFYVE PITPNC1 PITX1 PIWIL3 PKD1L2 PKHD1 PLA2G4C PLAAT3 PLAAT4 PLAAT5 PLBD2 PLCH1 PLCL1 PLEKHA7 PLEKHB2 PLEKHH2 PLEKHM3 PLPP1 PLS1 PLXDC2 PM20D2 PMFBP1 POGZ POLN POLQ POLR3G POMT2 PON1 PON2 PON3 POR POU2F1 PPARG PPFIA1 PPFIA2 PPIG PPIH PPIL6 PPM1E PPP1CC PPP1R12B PPP1R16B PPP1R9A PPP2R2B PPP2R2C PPP2R2D PPP2R3C PPP2R5C PPP2R5E PPP4R3A PPT2 PRAME PRDM11 PRDM12 PRDM14 PRDM16 PREPL PRIMA1 PRKAB1 PRKCA PRORP PRPF4 PRR11 PRR5-ARHGAP8 PRRT1 PRSS54 PSIP1 PSMA4 PSMA8 PSMC4 PSMC5 PSMG2 PSPC1 PTCH1 PTGIS PTH2R PTPN18 PTPN4 PTPN5 PTPRA PTPRD PTPRN2 PUS3 PZP QPRT QTGAL RAB2B RAB3GAP1 RAB3GAP2 RAB4A RABGAP1 RABGAP1L RAD17 RAD51C RAD54L2 RADIL RAE1 RALGAPA1 RALGPS1 RALY RALYL RAP1GAP2 RAPGEF1 RARS1 RARS2 RASGEF1A RASGEF1C RASGRF1 RBAK RBL1 RBL2 RBM15B RBM19 RBM20 RBM33 RBM47 RBSN RCOR3 RD3 RDH13 REEP1 RERE RET RFC1 RFPL2 RFTN2 RFX2 RFX4 RGMA RGPD1 RGS22 RGS9BP RGSL1 RHCG RHOU RHPN2 RIC8B RIMBP2 RIMKLA RIMS3 RIT2 RMND5A RNASE3 RNASE4 RNASEH2B RNF10 RNF103 RNF125 RNF130 RNF138 RNF17 RNF183 RNF19A RNF213 RNF220 RNF32 RNF43 RNFT2 RNGTT RNMT RNPEPL1 ROCK2 RPA3 RPGRIP1 RPGRIP1L RPH3A RPL38 RPS15A RPS6KA5 RPS6KC1 RPTOR RRAGD RSPH1 RSPH14 RSPO1 RUNDC3B RYR1 RYR2 SAAL1 SACK1D SACK1F SALL2 SAMD7 SAP130 SARDH SARM1 SBK1 SCAPER SCARA5 SCARB2 SCFD1 SCGN SCLT1 SCMH1 SCPEP1 SCRT2 SCTR SCUBE1 SCYL2 SDK2 SDSL SEC14L5 SEC31B SEC61A2 SEC62 SEC63 SEL1L2 SELENOI SELENOK SENP2 SEPHS1 SERGEF SERINC5 SESN1 SETMAR SF3B4 SFI1 SFMBT1 SFMBT2 SFXN1 SGF29 SGPP1 SGSM1 SH2B1 SH3BGR SH3D19 SHANK1 SHANK2 SHCBP1 SHF SHOC2 SHPK SHQ1 SHTN1 SI SIAH3 SIGLEC6 SIGLEC8 SIL1 SIM2 SIN3B SINHCAF SKA1 SKA2 SKAP2 SLC12A7 SLC13A2 SLC16A6 SLC16A9 SLC17A1 SLC17A2 SLC17A3 SLC17A4 SLC17A8 SLC1A6 SLC22A10 SLC22A23 SLC22A24 SLC22A25 SLC22A9 SLC24A1 SLC24A2 SLC25A24 SLC25A40 SLC26A5 SLC28A2 SLC29A3 SLC2A13 SLC30A10 SLC30A5 SLC30A9 SLC31A1 SLC31A2 SLC35A1 SLC35A3 SLC35F2 SLC35F3 SLC37A1 SLC37A3 SLC38A12 SLC38A7 SLC38A8 SLC39A11 SLC39A9 SLC3A1 SLC46A1 SLC47A1 SLC4A5 SLC5A1 SLC5A4 SLC66A3 SLC6A12 SLC6A13 SLC6A18 SLC6A19 SLC6A3 SLC6A6 SLC71A1 SLC71A2 SLC7A10 SLC7A9 SLC8A2 SLC8A3 SLCO2B1 SLCO3A1 SLIT1 SLIT3 SMAD2 SMARCC1 SMARCD2 SMG1 SMOC1 SMOC2 SMPD4 SNAP47 SNAPC3 SND1 SNIP1 SNTA1 SNX10 SNX25 SNX27 SNX3 SNX30 SNX31 SOBP SORBS2 SORCS2 SORD SOS1 SPAG1 SPAG6 SPAG9 SPARCL1 SPATA22 SPATA6 SPG11 SPPL2A SPPL3 SPRN SRCIN1 SRPK1 SS18 SS18L1 SSBP1 SSBP2 SSBP3 SSH2 ST8SIA2 ST8SIA5 STIMATE STK32C STMN4 STOX1 STOX2 STRBP STX2 STX8 STXBP5L STYXL1 SUMF1 SUPT16H SURF4 SUSD3 SUSD6 SV2A SV2B SVOPL SYCE1 SYCP2L SYNE2 SYNJ2BP SYT13 SYT17 SYT3 TAC1 TACC2 TAF4 TAF4B TAF5L TAFA2 TAFA5 TAOK3 TARS3 TASP1 TAT TATDN3 TBC1D12 TBC1D14 TBC1D16 TBC1D22A TBC1D5 TBC1D9 TBCD TC2N TCERG1 TCERG1L TCF15 TCF20 TCTN1 TCTN2 TDP2 TDRD10 TDRD12 TDRD5 TDRD7 TDRD9 TECRL TEKT1 TENT2 TERF2IP TERT TESC TESK2 TESMIN TEX14 TEX261 TEX264 TFRC TGM6 THOC3 THSD7A THSD7B TIGD7 TLE3 TLL2 TLR3 TM2D1 TM9SF2 TM9SF3 TMC2 TMC5 TMC7 TMCC1 TMED3 TMED8 TMEM132B TMEM132D TMEM14B TMEM213 TMEM233 TMEM33 TMEM37 TMEM38B TMEM51 TMEM63C TMEM97 TMOD1 TMPRSS12 TMPRSS3 TMPRSS4 TMTC4 TNKS TNNT3 TNRC6B TNRC6C TOLLIP TOX4 TP53BP1 TP73 TPH1 TPPP TPPP2 TPTE2 TRAF5 TRAK1 TRAPPC10 TRAPPC9 TRDN TRIM24 TRIM33 TRIM35 TRIM37 TRIM38 TRIM4 TRIM67 TRIM69 TRIM71 TRIP13 TRPC1 TRPM2 TRPM4 TRPM5 TRPM7 TRPV1 TRPV3 TSC1 TSEN2 TSGA10 TSNARE1 TSPAN11 TSPOAP1 TTC13 TTC28 TTC3 TTC39B TTC7B TTLL2 TTLL5 TTYH2 TUBGCP3 TUT4 TUT7 TXNL4B TYW1B UBE2G1 UBE2G2 UBE2J1 UBE3B UBIAD1 UBN1 UBN2 UBQLN1 UBR3 UBR5 UCMA UFD1 UGGT1 UGGT2 UIMC1 ULK2 ULK4 UNC119B UNC13A UNC13B UNC13C UNC5A UNC5C UNC5D UNC93A UNG UPK1A URB2 UROC1 USH1C USP22 USP30 USP31 USP34 USP40 USP43 USP49 USP6 USP6NL USP8 UTP18 UVRAG UXS1 VASH2 VAV2 VAV3 VAX2 VCF1 VIPR2 VKORC1L1 VMA12 VPS13C VPS16 VPS35 VPS45 VPS52 VPS8 VSIG10L VTI1A WAC WAPL WDR12 WDR19 WDR25 WDR31 WDR49 WDR5 WDR59 WDR88 WEE2 WFS1 WNK1 WNK2 WNT3A WRN WWC1 WWOX WWP1 XKR3 XKR9 XPNPEP3 XPO1 XPO6 XPO7 XRCC2 XRN1 YBX1 YEATS2 YPEL2 YTHDF1 ZBBX ZBTB10 ZBTB24 ZBTB34 ZBTB43 ZBTB7C ZBTB8B ZC3H13 ZCCHC7 ZDHHC11 ZFHX3 ZFP41 ZFR ZFR2 ZFYVE16 ZMYM1 ZMYM2 ZMYM4 ZMYM6 ZMYND12 ZNF10 ZNF114 ZNF12 ZNF141 ZNF169 ZNF174 ZNF175 ZNF177 ZNF19 ZNF195 ZNF200 ZNF219 ZNF223 ZNF224 ZNF225 ZNF226 ZNF227 ZNF23 ZNF233 ZNF234 ZNF235 ZNF239 ZNF253 ZNF263 ZNF266 ZNF268 ZNF280A ZNF280B ZNF284 ZNF287 ZNF292 ZNF331 ZNF333 ZNF343 ZNF395 ZNF423 ZNF44 ZNF444 ZNF471 ZNF473 ZNF487 ZNF506 ZNF507 ZNF519 ZNF525 ZNF546 ZNF557 ZNF558 ZNF559 ZNF560 ZNF583 ZNF599 ZNF606 ZNF624 ZNF641 ZNF667 ZNF682 ZNF699 ZNF709 ZNF710 ZNF721 ZNF732 ZNF746 ZNF750 ZNF75A ZNF765 ZNF780A ZNF780B ZNF787 ZNF804B ZNF813 ZNF862 ZNF93 ZNRF3 ZRANB3 ZSCAN1 ZSCAN18 ZSCAN5A ZSWIM5 ZXDC ZZEF1
Column: 41467_2019_12159_MOESM5_ESM.xlsx-Sheet1-Unnamed_4
Caption: that are replicated earlier or later in cancer compared with normal cells (Supplementary Data **2**)  Supplementary Data 2

Genes (742): ABCA7 ABI3 ACAP1 ACER1 ACOD1 ADA2 ADAM19 ADAM8 ADCY7 ADGRE1 ADGRE2 ADGRE3 ADGRE5 ADGRG3 ADGRG5 ADORA2A AICDA AIF1 AIM2 AKNA ALOX5 ALOX5AP ANKLE1 ANKRD44 ANKRD55 AOAH APAF1 APBB1IP APOBEC3A APOBEC3B APOBEC3D APOBEC3G APOBEC3H APOBR AQP10 AQP9 ARHGAP15 ARHGAP25 ARHGAP27 ARHGAP30 ARHGAP4 ARHGAP45 ARHGAP9 ARHGDIB ARL11 ARL4C ARPC1B ARRB2 ASCL2 ATP2A3 BANK1 BATF BCL11B BCL2A1 BFSP2 BIN2 BLK BPIFA2 BST1 BTK BTLA BTN3A2 BTNL8 C11orf21 C16orf54 C19orf38 C1orf162 C3AR1 C5AR1 C5AR2 CABP5 CACNA1I CALHM6 CAMK4 CARD11 CARD16 CARD9 CARMIL2 CASP1 CASP5 CASP8 CASS4 CCDC88B CCL17 CCL19 CCL21 CCL3L3 CCL4 CCL4L2 CCL5 CCR1 CCR2 CCR3 CCR4 CCR5 CCR6 CCR7 CCR8 CCR9 CD101 CD160 CD180 CD19 CD1A CD1B CD1C CD1D CD1E CD2 CD200R1 CD200R1L CD226 CD244 CD247 CD27 CD28 CD300A CD300C CD300E CD300LB CD300LD CD300LF CD33 CD37 CD3D CD3E CD3G CD4 CD40LG CD48 CD5 CD52 CD53 CD6 CD7 CD70 CD79A CD79B CD84 CD86 CD8A CD8B CD96 CDA CDC42SE1 CEACAM18 CEACAM21 CEACAM3 CEACAM4 CEBPE CELA1 CERKL CFP CGAS CHIT1 CLC CLEC10A CLEC12A CLEC17A CLEC4A CLEC4C CLEC4D CLEC4E CLEC6A CLEC7A CMTM7 CNR2 CORO1A COTL1 CPPED1 CPVL CR1 CR1L CRLF3 CRTAM CSF1R CSF2RA CSF2RB CSF3R CSK CST7 CSTA CTLA4 CTSS CTSW CX3CR1 CXCR1 CXCR2 CXCR3 CXCR4 CXCR5 CXCR6 CYBB CYP26C1 CYSLTR1 CYTH4 CYTIP DAPP1 DCSTAMP DEF6 DENND1C DENND2D DGKA DGKK DNASE2B DOCK10 DOCK2 DOCK8 DOK2 DOK3 DPEP2 DUSP6 DYTN E2F2 EDAR EFHD2 ELF4 EMB EOMES EPSTI1 ERAP2 EVI2A EVI2B FAM110A FAM177B FAM78A FASLG FCAR FCER1A FCER1G FCER2 FCGR2A FCGR2C FCGR3A FCGR3B FCHO1 FCMR FCN1 FCRL1 FCRL2 FCRL3 FCRL5 FCRL6 FCRLA FERMT3 FGD2 FGD3 FGFBP2 FGL2 FGR FLI1 FLT3 FMNL1 FOLR3 FPR1 FPR2 FUT7 FXYD5 FYB1 GABRR2 GAPT GBP5 GCA GCSAM GDF3 GFI1 GFI1B GIMAP1 GIMAP2 GIMAP4 GIMAP6 GIMAP7 GLIPR1 GLT1D1 GMFG GMIP GNGT2 GNLY GP1BB GP5 GP6 GP9 GPBAR1 GPR132 GPR141 GPR171 GPR18 GPR183 GPR33 GPR55 GPR65 GPSM3 GRAP GRAP2 GRK6 GZMA GZMB GZMH GZMK GZMM HACD4 HCK HCLS1 HCST HES7 HK3 HLA-B HLA-DMB HLA-DOB HPSE HRH2 HRH4 HSH2D HVCN1 ICAM3 ICAM4 ICOS IFI30 IFIT2 IFITM5 IFNG IFNL1 IGLL1 IGSF6 IKBKE IKZF1 IKZF3 IL10RA IL12RB1 IL16 IL17A IL17RA IL18RAP IL1B IL2 IL21R IL22 IL23A IL24 IL27 IL27RA IL2RA IL2RB IL2RG IL36A IL6R IL7R INPP5D IRAG2 IRF4 IRF5 IRF8 ISL2 ITGA2B ITGA4 ITGAL ITGAM ITGAX ITGB2 ITGB7 ITK IZUMO1R JAK3 JAML JCHAIN KCNA3 KCNE3 KIF21B KIR2DL1 KIR2DL3 KIR2DL4 KIR2DS4 KIR3DL1 KIR3DL2 KIR3DL3 KISS1R KLF2 KLHL6 KLRB1 KLRC1 KLRC2 KLRC3 KLRC4 KLRC4-KLRK1 KLRD1 KLRF1 KLRG1 KLRK1 KRT36 LAIR2 LAPTM5 LAT LAT2 LAX1 LCK LCN10 LCP1 LCP2 LEF1 LFNG LGALS9B LILRA1 LILRA2 LILRA4 LILRA5 LILRA6 LILRB1 LILRB2 LILRB3 LILRB4 LIM2 LIMD2 LIME1 LINGO3 LIPN LMNB1 LOC102723407 LOC102724971 LOC105369787 LOC105369889 LOC105375112 LPAR5 LPXN LRRC25 LRRK2 LSP1 LST1 LTA LTB LY6G6F LY75 LY86 LY9 LY96 LYN LYPD2 LYZ MAP3K1 MAP4K1 MATK MCEMP1 MCUB MEFV MEI1 MFNG MFSD2B MGAM MICB MIXL1 MMP25 MNDA MOB3A MPIG6B MS4A1 MS4A6A MS4A7 MX2 MXD1 MYBL1 MYCL MYD88 MYO1F MYO1G MZB1 NAAA NBEAL2 NCF1 NCF2 NCF4 NCKAP1L NCR1 NCR3 NFAM1 NFATC2 NFE2 NIBAN3 NKG7 NLRC3 NLRC4 NLRC5 NLRP1 NLRP12 NLRP3 NLRP6 NOD2 NRROS NUP210 OAS1 OAS2 OAS3 OASL OPRL1 OSCAR OSM P2RX5 P2RY10 P2RY13 P2RY8 PADI4 PAG1 PARP15 PARP8 PAX5 PCED1B PDCD1 PEAK3 PF4 PF4V1 PHOSPHO1 PIK3AP1 PIK3CD PIK3CG PIK3R5 PIK3R6 PILRA PIM2 PLAC8 PLBD1 PLCB2 PLEK PLXNC1 PNOC PNPLA1 POU2AF1 POU2F2 PPBP PRAM1 PRDM1 PREX1 PRF1 PRKCB PROK2 PRSS1 PRSS57 PRY PSD4 PSTPIP1 PTAFR PTCRA PTGDR PTGER2 PTK2B PTPN22 PTPN6 PTPN7 PTPRC PTPRCAP PTPRE PTPRJ PYCARD PYHIN1 QPCT RAB37 RAB44 RAC2 RASAL3 RASGRP1 RASGRP2 RASGRP4 RASSF2 RASSF5 RCAN3 RCSD1 RELT RGS14 RGS18 RGS19 RHOH RIN3 RIPOR2 RNASE2 RNASE6 RNASET2 RNF166 RNF175 RPS6KA1 RUBCNL RUFY4 RUNX2 RUNX3 RXFP2 S100A12 S100A4 S100A8 S100A9 S100G S100Z S1PR5 SAMD3 SAMD9 SAMD9L SAMHD1 SAMSN1 SASH3 SCGB1C1 SCGB1C2 SCIMP SCML4 SECTM1 SEL1L3 SELL SELPLG SEMA4A SEMA4D SERPINB2 SH2D1A SH2D1B SH2D2A SH3BGRL3 SH3BP1 SHISA8 SHISAL2A SIDT1 SIGLEC10 SIGLEC12 SIGLEC14 SIGLEC15 SIGLEC5 SIGLEC7 SIGLEC9 SIPA1 SIRPB1 SIRPB2 SIRPG SIT1 SKAP1 SLA SLA2 SLAMF1 SLAMF6 SLAMF7 SLC11A1 SLC24A4 SLC25A53 SLC37A2 SLC46A2 SLC7A7 SLFN12L SLFN14 SMAP2 SNAI3 SNX20 SORL1 SP110 SP140 SPDYC SPI1 SPIB SPN ST8SIA4 STARD5 STK10 STK17B STK38 STK4 SULT1B1 SYK SYTL1 TAGAP TARP TASL TBC1D10C TBX21 TBXAS1 TCF7 TCL1A TET3 TFEC TGFB1 TH THEMIS THEMIS2 TIFAB TIGIT TIPE2 TLDC2 TLR1 TLR10 TLR2 TLR4 TLR6 TLR7 TLR8 TMC6 TMC8 TMEM154 TMEM156 TMEM244 TMEM40 TMEM71 TMIGD2 TNF TNFAIP8 TNFRSF10C TNFRSF13C TNFRSF17 TNFRSF1B TNFRSF8 TNFSF13B TNFSF4 TNFSF8 TRABD2A TRAF3IP3 TRAPPC3L TRAT1 TREM1 TREML1 TREML2 TREML4 TRIM14 TRIM22 TRIM40 TSPAN32 TUBB1 TXK TYROBP UBASH3A UBASH3B UBXN11 UNC13D VAV1 VCAN VENTX VNN2 VPREB3 VSIR VSTM1 WAS WDFY4 WIPF1 WNT10A XCL1 XCL2 XCR1 ZAP70 ZBP1 ZC3H12D ZDHHC18 ZNF107 ZNF296 ZNF467 ZNF831
Column: 41467_2019_12159_MOESM7_ESM.xlsx-Sheet1-Supplementary_Data_4
Caption: and lymph nodes was five-fold higher than that in the remaining tissues (n = 1**4**)  Supplementary Data 4

Paper: PMC6753140
